Paper: PMC13547586
Source: Rummagene, which extracts columns of genes from supplementary tables. Genes are given as human symbols even where the study used another organism, and not in the table's order.

Column: CAM4-15-e72204-s002.xlsx-Supplement_table_1-55_genes
Genes (55): ARID1A, ATM, B2M, BCL6, BTG1, BTG2, CARD11, CCND3, CD58, CD70, CD79A, CD79B, CIITA, CREBBP, DDX3X, DTX1, DUSP2, EBF1, EP300, EZH2, FAS, FBXW7, FOXO1, GNA13, H1-2, H1-4, IRF4, IRF8, KMT2C, KMT2D, LYN, MAPK7, MPEG1, MTOR, MYC, MYD88, NFKBIE, NOTCH1, NOTCH2, PIM1, PRDM1, PTPN6, SGK1, SOCS1, STAT3, STAT6, TBL1XR1, TET2, TMSB4X, TNFAIP3, TNFRSF14, TP53, TSC2, ZFP36L1, ZNF608
